Paper: PMC10869793
Gene lists read by software from the paper's tables and supplementary files (Rummagene). Names were converted to human gene symbols, whatever the organism studied; row order is not kept.

Column: 41467_2024_45767_MOESM5_ESM.xlsx-Sheet1-Supplementary_Data_2_Protein-protein_interaction_network_based_on_the_STRING_database_for_the_genes_involved_in_M1_and_M2
Genes (178): NDUFA12, TMED10, BTBD9, VPS41, AHNAK2, F2R, RPL37A, EXOC2, EIF3E, CDK14, SPAST, CTBP1, GCLC, VEGFB, DAZAP1, COIL, CAST, ARL8A, SNRPC, OSBPL2, VIPAS39, XIAP, NAGA, PLD2, MBD5, SNX14, SPCS2, RPS3, CYB5B, TRAF6, MAP3K1, RPL24, HIF1A, URM1, DDR2, KIFC2, SCYL1, ESCO2, WDR5, TRA2B, PTBP3, PLXND1, CAB39L, DIAPH2, KPNA6, SAR1A, GNL3, NOL8, PRPF6, ADAMTS5, HSDL2, EPS8, TMX4, LAMTOR1, SERP1, DCLRE1C, NMT1, ANP32B, AMFR, SLC16A3, RIC1, DENND2D, FKBP14, RAB3GAP2, KLF8, ERMP1, DCAF10, STK11, EP300, SGCB, MAGED1, KAT2A, RAB6A, DOCK7, SEMA3F, PAFAH1B2, MKKS, ARNT, USP40, MBNL3, COPS5, ARPC5L, ATP8B1, DDX18, LRSAM1, CHEK1, RCBTB2, REST, PRELID1, SMARCC2, POLR2H, ATF3, EPB41L5, CACNB2, SLC1A5, S1PR1, DHODH, FSCN1, CAPN15, NUP155, TNC, CAMK1, DPY30, RABEP1, STK25, VPS13B, RRP12, ALAS1, RARA, ASAH1, PSMC6, KDELR2, SPAG5, ABCC1, MBD1, OSBPL8, EEIG2, BLOC1S6, GOT2, KIF16B, ARFGAP2, COX6A1, USP22, PLK2, NAGLU, PRKAG2, JAZF1, ACER3, CDCA7, CHTF18, KLF11, PDS5B, GLA, SNTA1, YTHDC1, FCHSD1, ZBTB4, MED1, UCKL1, PKNOX1, SREK1, UFC1, EPHX1, RTCB, SPATA7, GRHPR, ARF5, CRKL, SLC29A1, SIL1, TMEM167B, TXNDC12, USP12, BAX, ARHGEF11, ZBTB21, TBC1D17, EVI5, KAT6B, DNM1, TTC1, ZC3H7A, DOK4, UNC119B, TAX1BP1, GPN1, NFE2L2, PFAS, TRIM2, FGD1, DCTN3, IMPA2, RPS7, ZPR1, EIF3G, EIF5B, GGA3, EIF3F

Column: 41467_2024_45767_MOESM6_ESM.xlsx-Sheet1-Supplementary_Data_3_Survival_rates_for_350_genes_in_M1_and_M2_across_21_tumour_types_collected_from_the_KMplot_database
Genes (350): ZBTB21, EIF3G, RAB6A, PAQR8, DHODH, TRDMT1, XIAP, LAMTOR1, PIGQ, MED1, PDS5B, ZBTB41, PLD2, IMPA2, FBXO21, ATF3, ARPC5L, VDR, CEP350, DENND2D, AARS2, VPS41, RPL37A, SREK1, ARAP3, MCM5, TMED10, KIF16B, TDRKH, PPM1D, UNC119B, PSMC6, CRKL, TIMP2, TERF2, EPS8, APPL2, FGF7, ACER3, MTHFD1, EDRF1, WSB1, OSBPL8, EIF3E, MAFF, ZBTB5, EDC3, EIF5B, DIAPH2, NEK3, PRKAG2, UFC1, SPATA7, SAP30, CACNB2, ARF5, SPAG5, ENPP4, EPHX1, SLC41A2, ACBD3, RIPOR3, RAD18, BTBD9, SPAST, TADA2A, IRX2, JAZF1, TRA2B, MTX3, RABEP1, SERP1, SUCLA2, FIGNL2, ZNRF3, GLT8D1, AHNAK2, USP22, FBXW5, USP12, RAB3GAP2, TNC, ZBTB4, EPB41L5, ATP8B1, KPNA6, CSPG4, OAS3, MCRIP2, FSCN1, CDC42EP1, ANP32B, ABHD13, URM1, ARHGEF11, ESCO2, SLC16A14, WDR12, CCT6B, PLA2G15, TBC1D17, STK25, ADAMTS5, NUP160, ERMP1, SNRPC, TAF15, GOT2, DOP1A, ARL3, TXNDC12, ECE1, CDC42EP3, SPCS2, EP300, NCOA6, DPY30, EPB41, NDFIP1, DACT1, EVI5, TMEM248, SAR1A, KCNMB4, KLF8, ZEB1, SLC16A3, ABCC1, RPL24, NSRP1, ATG16L1, MAP3K1, BCR, NAGA, STK36, DNAJC21, SCYL1, FAXC, RTCB, SLC1A5, MIPOL1, SEMA3F, RARA, BBX, MTUS1, YTHDC1, DDR2, KCTD3, TRAPPC6A, KLF11, STK39, S1PR1, OSBPL2, RPS3, NAV1, MIGA1, CYB5B, EXOC2, GPAT3, NOL8, CPSF7, NAGLU, UCHL5, PFAS, DOCK7, STK11, REST, TTC27, FGD1, PTBP3, DAZAP1, CDCA7, BAX, ARHGAP31, CCNDBP1, PLK2, SNX14, SPPL2A, CYB561, SLX4IP, SPEN, SLC4A1AP, CLPP, KMT2E, SIL1, RCBTB2, ABCC9, NXPH3, CNKSR3, CTBP1, GRHPR, THUMPD1, RETREG2, RRM2B, ARNT, F2R, FKBP14, FAM222B, MAGED1, WLS, TEKT2, LRRC59, UBE2D1, IFT57, ARL8A, GLA, TRAPPC12, RNF121, METTL25B, DNM1, WDR5, SNRPA1, GTPBP1, CHEK1, PKNOX1, TOX4, GGA3, CUX1, KLHL2, DIP2A, ZBTB49, EEIG2, PPIF, TMEM143, TAX1BP1, TMEM167B, NYAP1, NR1H2, CAB39L, TMEM41B, BRD4, CAMK1, VPS13B, KAT6B, OSBPL9, PRDM15, MTRF1L, DCTN3, NRG1, RIC1, CAV1, CHD4, ZKSCAN7, VEGFB, TRAF6, DUS2, TTC1, ZBTB44, STRBP, COIL, DDX17, CCDC158, HIF1A, HSDL2, ZFAND4, NDUFAF1, CIAO3, TRIM2, CERS6, KAT2A, FAM219A, PGGHG, USP40, NFE2L2, ALG2, VIPAS39, GPN1, DMAP1, AZIN2, ZC3H7A, NOCT, EML5, DCAF10, CAST, LTBP4, CASP8AP2, DBN1, POLR2H, GID4, CLIP2, COPS5, SNTA1, FCHSD1, ARPC4, EPN1, EIF2S1, MBNL3, DCLRE1C, STXBP3, COX6A1, DNMT1, ARHGAP6, CAPN15, PRELID1, GNL3, DOK4, TTF2, PHKA2, CDK14, ASAH1, CIART, ZPR1, CHTF18, UCKL1, CFAP97, CLPX, EXO5, ARFGAP2, HELQ, LYSMD3, PAFAH1B2, DDX18, GOLGA5, HHIPL1, LRSAM1, KDELR2, GCLC, COL5A1, RPS7, MBD5, TACC1, KIFC2, RRP12, MKKS, MBD1, RP9, INKA2, DDHD1, TRIM7, SGCB, ZMYM1, TMX4, LTN1, BLOC1S6, PPIP5K2, NDUFA12, EIF3F, MRPS27, SF3B6, SLC29A1, ZBTB45, PACSIN3, NUP155, PRPF6, PLXND1, ALAS1, ADAMTSL4, NMT1, AMFR, SMARCC2

Column: 41467_2024_45767_MOESM7_ESM.xlsx-Sheet1-Supplementary_Data_4_Detection_of_positive_selection_along_the_branch_of_MPI
Genes (5): COPS5, EIF5B, RPS3, HIF1A, EP300
